Paper: PMC2267011
Source: Rummagene, which extracts columns of genes from supplementary tables. Genes are given as human symbols even where the study used another organism, and not in the table's order.

Column: ppat.1000021.s001.xls-testDW_txt-Unnamed_4
Caption: Metabolism, Protein Transport, Signal Transduction, Transcription Regulaton, Translation, and Vesicle Transport (Figure 1 and **Table S1**)  Genes identified in RNAi screen.Genes were organized according to phenotypes as observed by immunofluorescence microscopy. Gene function was as described in Flybase, information hyperlinked over proteins (iHOP), or by gene homologies. Human gene homology was determined by iHOP.(0.04 MB XLS)  Click here for additional data file
Genes (164): ABCF1, ABCG4, ABHD4, ABI1, ACTG2, ACTN1, ADRA1A, ADRB3, AGXT, AIFM3, AKT1, ANAPC2, ANKRD6, ANLN, ARFGEF1, ARPC4, ARRB1, ASCL4, ATAD1, ATP10A, ATP5MC3, ATP6V0A1, ATP6V1D, ATP8B2, AURKA, BLOC1S2, BRD3, BUB1, CAB39L, CAPSL, CASK, CDH1, CDK5, CES2, CFL1, CHIT1, CHMP1A, COPG1, CORO1B, CRK, CSK, CSNK1A1, CTR9, CTTN, CYFIP2, CYP3A4, CYP4V2, DBN1, DIAPH2, DOCK1, DPF3, DTNB, EEF1D, EEFSEC, EFHD1, EIF1, EIF1AX, EIF2B5, EIF2S2, EIF3A, EIF3D, EIF3F, EIF3G, EMP1, ENAH, ERO1A, ETFDH, EXT1, EXTL3, FLNA, FMN1, FSCN1, GBF1, GNB5, GNL3L, GULP1, GYPC, HPGD, HS2ST1, HS6ST1, HSPG2, IMP3, INTS4, KCNAB1, KIFC1, KLHL2, LGR5, LLGL1, LRPAP1, LYG1, MMD, MPDU1, MSTO1, MYD88, MYO15A, MYO1D, MYO6, NCAM1, NCK1, NDST2, NEMF, NME1-NME2, NMUR2, NOB1, NR1D1, NUTF2, P4HA1, PAK1, PAK5, PAX6, PFN1, PKN2, PLB1, PLS3, PPM1E, PPP3CA, PTCHD3, R3HCC1L, RAB14, RAB1A, RAB32, RAB39B, RAB8A, RACGAP1, RBBP6, ROCK1, SDC1, SEPTIN6, SLBP, SLC22A3, SLC24A3, SLC25A19, SLC5A5, SLC6A4, SLC7A4, SLC8B1, SLIT3, SPRY2, SRP54, SSRP1, STAMBP, STK32C, SULF1, SVIL, SYNGR1, SYT3, TBC1D23, TIMM17B, TLN2, TMSB10, TPM2, TRAF4, TRIO, TRPM3, TRRAP, TWIST2, TXN, VAV1, VCL, VCP, VPS33A, WASF1, WASL, YKT6
